Gene lists read by software from the paper's tables and supplementary files (Rummagene). Names were converted to human gene symbols, whatever the organism studied; row order is not kept.

Genes (5): C6 C4A C5 C3 C2
Column: fvets-10-1183223.nxml--Unnamed_6
Caption: the CT and the glottic closure grade in the SGAD cases are represented in **Table 1**  Results for the ETT and SGAD groupsSizeC5C4C3C2C6

Paper: PMC10561303
